Paper: PMC9315267
Source: Rummagene, which extracts columns of genes from supplementary tables. Genes are given as human symbols even where the study used another organism, and not in the table's order.

Column: fneur-13-890638.nxml--Unnamed_1
Caption: The proteins ultimately selected as biomarkers for further study are provided in **Table 1**  Novel biomarkers selected for assay developmentSPON1PEBP1DDAH1SOD1MIFPLAURNPTXRNPTX2NPTX1SNAP25CLSTN3SEZ6LSLITRK2APPNPDC1RTN4RCLEC11ADDCCRHMMP-1FCER2GBA1GHMOGSEZ6L2GluR4CHIT1AQP4ENO2NfLVAMP2
Genes (27): VAMP2, CHIT1, CRH, MIF, SOD1, GBA1, NPTX2, RTN4R, SEZ6L, AQP4, PEBP1, PLAUR, SLITRK2, NPTXR, CLEC11A, MOG, FCER2, DDAH1, SNAP25, DDC, NPTX1, ENO2, NPDC1, SPON1, APP, SEZ6L2, CLSTN3
